Paper: PMC6726554
Source: Rummagene, which extracts columns of genes from supplementary tables. Genes are given as human symbols even where the study used another organism, and not in the table's order.

Column: NIHMS1533717-supplement-Table_S2.xlsx-b_MSG_and_NSG-Macrophage-specific_genes
Genes (33): A2M ADA APOE C1QA C1QB CCL22 CD163 CD36 CD81 CD84 CD86 CD9 CD99 CHIT1 CTSH ENG FN1 GPI HAVCR2 HLA-DMA HLA-DMB HLA-DPA1 HLA-DPB1 HLA-DRA HLA-DRB4 IL15 IRF8 LGALS3 LY86 MRC1 NRP1 PDGFC TREM2

Column: NIHMS1533717-supplement-Table_S2.xlsx-b_MSG_and_NSG-Neutrophil-specific_genes
Genes (45): ARG1 CCL20 CCL4 CCR3 CD24 CEACAM1 CEACAM8 CREB5 CXCL1 CXCL2 CXCL6 CXCR1 CXCR2 CXCR4 EGR1 FAS FCGR1A FPR2 ICAM3 IDO1 IFIT1 IFIT2 IFITM1 IFITM2 IL18R1 IL18RAP IL1A IL1B IL1R2 IL1RAP IRAK2 IRF1 ISG20 LTB LTF MEFV OSM PLAU PPBP PTGS2 S100A12 SELL TMEFF2 TNFRSF10C TREM1
